Paper: PMC10130155
Source: Rummagene, which extracts columns of genes from supplementary tables. Genes are given as human symbols even where the study used another organism, and not in the table's order.

Column: 41598_2023_34026_MOESM2_ESM.xlsx-Sheet1-Supplementary_Table_S2_Individual_genes_involved_in_the_pathways
Caption: cases, including nine cases of MFS, 12 cases of US1, and three cases of U**S2**  Supplementary Information 2
Genes (44): IFNG, POMP, PSMA1, PSMA2, PSMA3, PSMA4, PSMA5, PSMA6, PSMA7, PSMA8, PSMB1, PSMB10, PSMB11, PSMB2, PSMB3, PSMB4, PSMB5, PSMB6, PSMB7, PSMB8, PSMB9, PSMC1, PSMC2, PSMC3, PSMC4, PSMC5, PSMC6, PSMD1, PSMD11, PSMD12, PSMD13, PSMD14, PSMD2, PSMD3, PSMD4, PSMD6, PSMD7, PSMD8, PSME1, PSME2, PSME3, PSME4, PSMF1, SEM1

Column: 41598_2023_34026_MOESM2_ESM.xlsx-Sheet1-Unnamed_2
Caption: cases, including nine cases of MFS, 12 cases of US1, and three cases of U**S2**  Supplementary Information 2
Genes (21): CHUK, FADD, IKBKB, IKBKG, IL1A, IL1R1, MAP3K1, MAP3K14, MAP3K7, MYD88, NFKB1, NFKBIA, RELA, RIPK1, TAB1, TNF, TNFAIP3, TNFRSF1A, TNFRSF1B, TRADD, TRAF6

Column: 41598_2023_34026_MOESM2_ESM.xlsx-Sheet1-Unnamed_3
Caption: cases, including nine cases of MFS, 12 cases of US1, and three cases of U**S2**  Supplementary Information 2
Genes (76): AKT1, AKT2, AKT3, BAD, CASP9, CDC42, CHP1, CHP2, HRAS, HSPB1, JMJD7-PLA2G4B, KDR, KRAS, MAP2K1, MAP2K2, MAPK1, MAPK11, MAPK12, MAPK13, MAPK14, MAPK3, MAPKAPK2, MAPKAPK3, NFAT5, NFATC1, NFATC2, NFATC3, NFATC4, NOS3, NRAS, PIK3CA, PIK3CB, PIK3CD, PIK3CG, PIK3R1, PIK3R2, PIK3R3, PIK3R5, PLA2G10, PLA2G12A, PLA2G12B, PLA2G1B, PLA2G2A, PLA2G2C, PLA2G2D, PLA2G2E, PLA2G2F, PLA2G3, PLA2G4A, PLA2G4B, PLA2G4E, PLA2G5, PLA2G6, PLCG1, PLCG2, PPP3CA, PPP3CB, PPP3CC, PPP3R1, PPP3R2, PRKCA, PRKCB, PRKCG, PTGS2, PTK2, PXN, RAC1, RAC2, RAC3, RAF1, SH2D2A, SHC2, SPHK1, SPHK2, SRC, VEGFA
